Paper: PMC9876931
Source: Rummagene, which extracts columns of genes from supplementary tables. Genes are given as human symbols even where the study used another organism, and not in the table's order.

Column: 41467_2023_36016_MOESM4_ESM.xlsx-Fig6-Dataset_-_MPN_scRNA-Seq_row-normalized_log2_gene_expression_organized_by_scTriangulate_predicted_genotypes
Genes (14): ANXA1, CALR, FERMT3, H2AZ1, HLA-DRA, HLA-E, HSD17B11, LIMS1, NFE2, PCNA, RANBP1, SERPINB1, SF3B1, TUBA1B
